Paper: PMC3575489 (part 2 of 4)
Source: Rummagene, which extracts columns of genes from supplementary tables. Genes are given as human symbols even where the study used another organism, and not in the table's order.

Column: pone.0056761.s009.xls-genesets-ABCF2
Genes (143): ABL1, ADH7, ALDH9A1, ALDOB, ALPL, ARPC5, ATP2B2, ATP6V0A4, ATP6V1G3, B3GAT1, BCL2L2, BCL6, BMP7, BMP8B, BMPER, BNIP3, CACNB2, CASP10, CASP6, CAV3, CBLC, CCL15, CCL21, CCL4, CCR1, CD151, CD28, CD4, CD59, CD72, CD8A, CDC25A, CDC7, CDH2, CDH5, CDK11B, CDK4, CDK5R1, CDKN2C, CEL, CERCAM, CHRM4, CHRNB4, CLDN16, COL3A1, COL6A1, COMP, COX15, CPT1B, CREBBP, CRHR2, CRP, CSF2, CSF3, CSNK1G1, CTNNB1, CXCL9, CXCR3, CYP2B6, CYP2D6, DAXX, DDIT3, DGKA, DLL1, DLL4, DRD1, DRD2, DUSP3, EGF, EIF3A, ENPEP, ERCC5, ESCO2, ETNK1, EWSR1, FGF1, FOSL2, FTL, GCAT, GCH1, GDF2, GK2, GLUL, GNAI2, GPR156, GSTT1, HDAC4, HLA-DQA1, HSD11B1, ICAM1, IFITM1, IFNA16, IL17RA, IL1RN, INPP5D, INPP5J, ITGAV, KHDRBS1, KIR2DS4, LCK, LDHAL6B, LMNB1, LRP2, MAP3K11, MAPK1, MAPK14, MAPK3, ME1, MEF2B, MFNG, MGP, MGST1, MMP2, NFAT5, NR5A2, PCNA, PIK3C3, PLPP1, PMM2, POU6F1, PPAT, PPP2R2B, PRDX1, PRKAR2A, PSMD11, PTGIR, PTPRR, PYGL, RAB5C, RARB, RELA, RPA2, RPL21, RRAGA, SERPING1, SLC44A2, SOS1, SRPK1, TERT, TNFRSF1A, TNFSF18, TOP2A, UGCG

Column: pone.0056761.s009.xls-genesets-ABCF2_1
Genes (141): ADHFE1, ALDOC, ALOX12B, ALPP, ARPC5L, ATP2B3, ATP6V0B, ATP6V1H, BCR, BHLHE41, BMP8A, BMPER, BMPR1A, BNIP3L, CACNB3, CASP3, CASP7, CCL22, CCL5, CCND1, CCR5, CD164, CD40LG, CD5, CD81, CD8A, CD8B, CDC25A, CDC25B, CDH3, CDH6, CDK13, CDK2, CDK5RAP1, CEBPA, CFB, CFLAR, CHL1, CHRM5, CHRND, CHUK, CLDN17, COX17, CPT1C, CSF1, CSF1R, CSNK1G2, CSTB, CTLA4, CTNNB1, CTNND1, CTSK, CXCL1, CXXC5, CYP2C18, CYP2E1, DFFA, DGAT1, DGKB, DNAJB4, DRD1, DRD2, DRD5, DTX1, DUSP1, DUSP4, EGFR, EIF4A1, EPAS1, ERCC6, EXO1, FADD, FAH, FGF11, FGFR4, FOXD1, FYN, GAB1, GAS1, GDF3, GGH, GLDC, GNAI3, GNPAT, GPD2, GPR183, GPX1, GSTT2, HAL, HDAC5, HLA-DQA2, HSD11B2, ICAM2, IFITM2, IFNA17, IL18, IL2, ILK, ITGAX, KIR2DS5, LDHB, LMNB2, MAD2L1, MAP2K6, MAP3K12, MAPK3, MEF2C, MMP20, MRPL11, MYC, NCOR2, NFATC1, PDPK1, PGR, PIK3C3, PIK3R4, PLPP3, POU6F2, PPP2R2C, PRDX2, PRKACA, PRKAR2B, PSMD12, PTGIS, PYGM, RAB6A, RAD51AP1, RAF1, RPA3, RPL21, RXRA, SH2B1, SORD, SRF, THBS1, TIRAP, TK2, TRADD, UGT2B15, VCL, WEE1

Column: pone.0056761.s009.xls-genesets-ABCF2_2
Genes (136): ALDH1A1, ALOX15B, ALPG, ATP2B4, ATP6V0C, ATP7A, BAIAP2, BIN1, BMP8B, BMPR1A, BMPR1B, BPGM, BRCA1, BSG, CACNB4, CASP6, CASP8, CCL16, CCL23, CCL7, CCN2, CCND2, CD14, CD2, CD7, CD9, CDC14A, CDC25C, CDC37, CDH4, CDH7, CDK4, CDK5RAP2, CEBPB, CENPE, CFD, CHRNE, CIB1, CLDN18, CMKLR1, COL1A1, COX4I1, CPT2, CSF2, CSNK1G3, CTSB, CXCL10, CXCL2, CYP2C8, CYP2F1, DCN, DFFB, DGKA, DGKD, DRD2, DTX2, DUSP14, DUSP5, E2F1, ECM1, EDN1, EGFR, EGR1, EIF4B, EPO, EXO1, FANCG, FASLG, FGF13, FLT4, FOS, FOXD2, GDF5, GIT2, GNAL, GOT1, GPD1, GPX1, GPX2, GSTZ1, HDAC6, HLA-DQB1, HSD17B2, IFIH1, IFNA1, IFNA2, IL18BP, IL4, ITGA5, ITGB1, KIR3DL1, KLF6, LDHC, LTA, MAOA, MAP3K13, MAPK12, MAPK8, MBP, MEF2D, MMP21, MYC, NCSTN, NEK6, NFATC2, NUCLEOLIN, PGF, PIK3CA, PLPP3, PMS1, PPARA, PPP2R3A, PRDX5, PRKAA1, PRKACB, PRKG1, PROP1, PSMD13, PTGS1, PTRH2, RORA, RPL22, RPS6KA1, SHC2, SI, SPARCL1, SPSB2, STAT1, THBS3, TIMP3, TLR4, TPI1, TRAF2, UGT2B4, VIM, YWHAQ

Column: pone.0056761.s009.xls-genesets-ABCF2_3
Genes (129): ABL2, ALDH1A2, AOC2, ATP6V0D1, ATP7B, AVPR1A, BCAR1, BGLAP, BMPR1B, BMPR2, BOP1, BRCA2, BUB1, CACNA1A, CACNG2, CASP9, CCL2, CCL24, CCL8, CCND3, CD22, CD70, CD80, CDC16, CDC42, CDC45, CDH4, CDK4, CDK5RAP3, CDK6, CEACAM1, CEBPD, CERCAM, CFH, CGN, CHRNG, CLDN19, CNTN1, COX5A, CREB1, CSF2RA, CSNK2A1, CTSD, CX3CR1, CXCL11, CYBA, CYGB, CYP27A1, CYP2C9, CYP4A11, DGKB, DGKE, DHX58, DLAT, DNAJC2, DTX3, DUSP7, DVL3, EDARADD, EFEMP2, EGF, EGFR, EGR1, EIF4E, EP300, F3, FADD, FEN1, FGF14, FN1, FOS, FOXF1, FOXO4, FYN, GNAO1, GOT2, GPD2, GPX2, GPX3, GRB2, HADHA, HDAC7, HLA-DQB2, HSD17B3, IDH1, IFNA10, IFNA14, IFNA21, IL18R1, ITGAV, ITGB2, KIR3DL2, KRAS, LTB, MAOB, MAP3K14, MDH1, MKNK1, MSTN, NCOA1, NFATC3, NFE2L3, NME1, NOTCH1, PGR, PIK3CA, PIK3CB, PLPP2, PMS2, PPARD, PPP1R12B, PRDX6, PRKAA2, PRKACG, PRKG2, PSMD14, PTGS2, PTPA, RAB29, RAC1, RPL23, RPS6KA5, STAT3, TIMM17A, TNF, TNFRSF1A, TOLLIP, TP53, UCHL1

Column: pone.0056761.s009.xls-genesets-ABCF2_4
Genes (131): ALDH1A3, AOC3, ATP6V0D2, AVPR1B, BDKRB2, BMPR2, BST2, CALR, CCL17, CCL20, CCL25, CCNA2, CCR1, CD19, CD226, CD81, CDC25C, CDC42, CDC45, CDC6, CDH1, CDH5, CDK5R1, CDK7, CDKN1A, CELSR1, CETP, CFI, CFLAR, CHST4, CLDN2, CNTN1, CNTN2, COL10A1, COLQ, COX5B, CREBBP, CRK, CSF2RB, CSNK2A2, CTAG2, CTPS1, CXCL12, CXCR3, CYGB, CYP19A1, CYP2D6, CYP4A11, CYP4B1, DAPK3, DGKD, DGKG, DLD, DTX3L, DUSP8, EFNB1, EGFR, EGR1, EIF4EBP1, ELK1, ELN, EP300, EPHX2, FAS, FGF17, FGF3, FOSL1, GDF9, GNAS, GNRH1, GPX3, GPX4, GRAP2, GRB2, GSTZ1, HADHB, HLA-DRA, HMGA1, HSD17B8, IDH2, IFNA13, IFNA2, IFNA4, IL18RAP, ILK, ITGB1, ITGB3, KIR3DL3, LCAT, LTBR, MAP2K1, MAP3K2, MDH2, MMP24, MOV10L1, MT-CO1, MYC, NCOR1, NFATC4, NME2, NOTCH2, NR2F1, NR5A1, NRAS, PEMT, PIK3CB, PIK3CD, POLD1, PPARG, PPP2R5A, PRKX, PSMD2, PTGDS, PTK2, RAPGEFL1, RPL23, RYR2, S1PR3, SGPL1, SHC1, STAT5A, TGFB1, TNFRSF1B, TNFSF8, TRIP13, UCHL3, ULK1, UTP4, WNT1, XRCC6, YEATS4

Column: pone.0056761.s009.xls-genesets-ABCG4
Genes (129): ALDH1B1, AR, ASPH, ATP6V0E1, BDKRB2, BRAF, BTC, CANX, CCL26, CCL5, CCND1, CCR2, CD28, CD33, CD86, CDC25A, CDC27, CDC6, CDC7, CDH2, CDK5RAP1, CDKN1A, CDKN1B, CFTR, CHAD, CHD5, CIDEA, CLDN1, CLDN20, COL1A1, COMT, CORO1A, CORO1C, COX4I1, COX6A1, CPB2, CRKL, CSF3, CSNK2B, CXCL12, CXCL13, CXCR4, CYP19A1, CYP2E1, CYP4A11, CYP7A1, DCTN2, DGKE, DGKH, DHFR, DLC1, DLK1, DTX4, DUSP9, EGF, EGR1, EIF4EBP1, EMILIN1, EN1, ENO1, ENPP2, ERBB2, ERCC1, FASLG, FCGR2B, FGF19, FLT1, FOSL2, GADD45A, GJA1, GLI1, GNAT1, GNRH2, GPX4, GPX5, GRB2, GSK3B, HADH, HEMK1, HLA-DRB1, HNF4A, HSD3B1, IFNA13, IFNA14, IFNA21, IFNA5, IL19, ITGA1, ITGB4, JAG1, KAT2B, LGALS13, LPAR2, MADD, MAP2K2, MAP3K3, MGST1, MMP24, NCOR2, NOS3, NOTCH3, NPM1, NUDT5, PC, PDLIM7, PIK3CD, PIK3CG, PISD, PLCB3, PPP2R5B, PSMD3, PTGES2, PXN, RAD1, RAPGEF2, RARA, RND1, RPL23A, S1PR3, SCGB1A1, SGPP1, SLC7A1, SOS1, TGFB2, TNFSF9, UGDH, ULK2, VTN, XRCC6

Column: pone.0056761.s009.xls-genesets-Unnamed_29
Genes (125): ALDH2, ATP6V1A, BLVRA, BST1, BTG1, C1QL3, CASP1, CCL18, CCL27, CCND2, CCR3, CD14, CD36, CD3D, CD8A, CDC7, CDH1, CDH5, CDK11A, CDK5RAP3, CDKN1A, CDKN2A, CHD6, CLCA1, CLDN10, CLDN23, COL11A1, COL1A1, COL2A1, COX5A, COX6A2, CPNE1, CR1, CRADD, CRK, CSF3R, CSN2, CTBP1, CXCL14, CXCR3, CXCR6, CYP2D6, CYP2F1, CYP7A1, DGKG, DGKQ, DNAJB1, DRD1, DUSP1, DVL1, EGFR, EIF4G1, ELK1, ENO2, ENPP2, EP300, ERCC3, FARP2, FBLN1, FGF2, FN1, FOS, GADD45G, GAGE4, GATA3, GLI2, GNAI1, GNAT2, GPNMB, GPX6, GSR, GTF2H1, HEMK1, HLA-DRB4, HNF4G, HRAS, HRK, HSD3B2, IFNA14, IFNA16, IFNA4, IFNA6, IL1A, ITGA11, ITGB5, KLRB1, KRT14, LPAR2, LPL, LYPLA1, MAP2K4, MAP3K4, MGST2, MMP24, NFKBIA, NOTCH4, NR0B1, NRAS, NRG1, NUDT8, ODC1, PCK1, PHLDA1, PI4KA, PIK3CG, PLA2G4A, PLAGL1, PLCB2, PPP2R5C, PSMD4, PTCH1, PTGIS, RAD17, RAF1, RARB, ROBO1, RPL24, S1PR4, SGPP2, SRC, SYT1, TBXAS1, TGFB3, TYMS, UGT1A1

Column: pone.0056761.s009.xls-genesets-Unnamed_30
Genes (123): ALDH3A1, ATP6V1B1, BTG2, CACNA1A, CASP10, CCL28, CCNA2, CCNE1, CCR4, CD4, CD58, CD8B, CDC42, CDK2, CDK3, CDKN2B, CDO1, CEBPB, CFD, CHEK1, CHRM1, CLCN1, CLDN10, CLDN5, COL11A2, COL2A1, COL5A1, COL9A1, COX5B, COX6B1, CPNE3, CR2, CRKL, CSGALNACT1, CSN2, CTBP2, CXCL2, CYP2J2, CYP3A4, CYP8B1, CYSLTR1, DAP, DCC, DGKH, DGKZ, DNAJA1, DR1, DRD2, DVL2, E2F1, ELK1, ELK3, ENO3, EPO, ERBB2, ERCC4, F2R, FBLN2, FER, FGF22, FOS, FTL, GFI1, GLI3, GML, GNAI2, GNAZ, GPX7, GSS, GTF2H2, HGD, HLA-E, HRAS, ICOS, IFNA17, IFNA2, IFNA5, IFNA7, IKBKE, IL1B, ITGA2, ITGB6, KAT5, KISS1R, KLRC1, KRT19, LPAR3, LYPLA2, MAP3K1, MAP3K5, MGST3, MKI67, MMP24, NOS2, NUMB, PDHA1, PI4KB, PIK3CA, PIK3R1, PLCG1, PPARD, PPAT, PPM1G, PPP2R5D, PRF1, PRR3, PSMD6, PTCH2, PTGS1, PTS, RAC1, RAD23A, RAP1A, RARG, RASA3, ROBO2, RPL24, S1PR2, SMPD1, STAT3, TNNI1, VEGFA, ZC4H2

Column: pone.0056761.s009.xls-genesets-Unnamed_31
Genes (123): ALDH3A2, ARAF, ATP6V1B2, BTG3, CACNA1B, CASP8, CCL19, CCL3, CCNB1, CCR5, CD4, CD59, CD72, CDK4, CER1, CFL1, CFLAR, CHEK2, CHRM1, CHRM2, CLCN2, CLDN11, CLDN6, CLEC7A, COL1A1, COL8A2, COL9A1, COX11, COX6A1, COX6B1, CSPG4, CTF1, CTNNB1, CXCL3, CYP2S1, DAP3, DBI, DDAH2, DGKQ, DNAJA2, DOK1, DRD1, DRD3, DSC3, DVL3, ECE1, EGFR, ERCC5, ESR1, F10, FADD, FASLG, FBN1, FBP1, FEZ1, FGF23, FGFR1, FN1, FOXO3, GAPDH, GLMN, GNAI3, GNB3, GSR, GSTA1, GTF2H1, GTF2H3, GZMA, HGD, HLA-C, HLA-F, IFNA2, IFNA4, IFNA6, IFNA8, IFNG, IL36G, IMPA1, ITGA2B, ITGB3BP, ITGB7, KLRC3, KRT7, LPAR3, LTA, MAP3K14, MAP3K6, MMP25, MTOR, MYO5B, NCAN, NR2F2, NUMBL, PDHA2, PGD, PIK3CB, PIK3R1, PIP5K1A, PLCG2, PPARG, PPP1R15A, PPP2R5E, PSMD7, PTGER3, PTGS2, PTMA, QDPR, RAB23, RAD23B, RIPK1, ROCK1, ROR1, RPA2, RPL24, RRAS, S100B, S1PR5, SMPD2, TINAGL1, UGT1A6, VEGFA, ZBTB48, ZNF395

Column: pone.0056761.s009.xls-genesets-Unnamed_32
Genes (117): ALDH9A1, ATP6V1C1, BUB3, CACNA1C, CAT, CCL4, CCNE1, CCR6, CD4, CD44, CD69, CD96, CDK5, CDKN1A, CFL2, CHGA, CHRD, CHRM3, CIAO1, CLCN3, CLDN14, CLDN7, COL1A1, COX15, COX6A2, COX6C, CSF2, CSPG4, CTNNA1, CTNNB1, CTNNBIP1, CXCL5, CXCL9, CYP39A1, DAPK1, DDIT3, DGKZ, DNAJA3, DOK2, DRD2, DSG1, E2F1, EDNRA, EEF1A1, EGR1, EP300, ESR2, F11, FABP1, FBP2, FER, FGF13, FGF5, FKBP1A, FLRT2, FMO1, FOLH1, FOS, GAB1, GABRA1, GNAQ, GNB4, GSS, GTF2H2, GTF2H4, HAMP, HDAC1, HDAC9, HLA-G, HPD, IFNA1, IFNA21, IFNA5, IFNA8, IFNAR1, IKBKB, IL36RN, INPP1, IRF4, ITGA3, ITGB8, JUN, KLRD1, MAP1B, MAP3K7, MCL1, MED12, MMP25, MUC4, NCOA4, NR1D2, NR1H3, PDHB, PIK3CD, PIK3R2, PIP5K1B, PLA2G15, PPP2R3B, PSENEN, PSMD8, PSPH, PTGDR2, RAD54B, RCC1, RORA, RPL26, RPS6KA5, SEC24B, SEMA3E, SHC1, SHH, SHPRH, SIPA1, SLC25A2, SMPD3, SPP1, TBXAS1

Column: pone.0056761.s009.xls-genesets-Unnamed_33
Genes (117): ALOX12, AREG, ATP23, ATP6V1C2, CACNA1D, CCL2, CCL21, CCL5, CCN2, CCNF, CCR7, CD44, CD79A, CDK5R1, CDK6, CDKN2A, CHRM1, CHRNA4, CLCN4, CLDN15, CLDN8, COL18A1, COL1A1, COL1A2, COX5A, COX6B1, COX7A1, CSPG5, CUL1, CX3CL1, CXCL12, CXCL6, CYP3A4, DAB2, DAPK3, DCTN6, DLG4, DNAJA4, DOK3, DRD3, E2F2, EDNRB, EGFR, ELK1, F11, F2R, F3, FABP2, FES, FGF2, FGF6, FMO5, FN1, FOS, FYN, G6PC1, GABRA2, GJA1, GK, GNAS, GNB5, GRB2, GSTZ1, GTF2H3, HAVCR2, HGF, HSP90AA1, HTT, IFNA4, IFNA8, IFNAR1, IFNAR2, IKBKG, IL1R2, IL2RA, INPP4A, ITGA4, ITGBL1, JUN, KLF6, KLRK1, LCMT1, MAP3K8, MAPK8, MED4, MITF, MMP25, MYC, NFKB1, NLRP3, NR1I3, NR2F1, PAFAH1B1, PDHX, PIK3CG, PIK3R3, PIP5K1C, PSEN1, PYGB, RAD51, RAD54L, RORC, RPL23, RPL26, RPRM, SARDH, SEMA4D, SHC1, SMO, SOS1, SPHK1, THRB, TIMP1, TPI1, TPO, UGT2B15, VEGFD

Column: pone.0056761.s009.xls-genesets-Unnamed_34
Genes (112): ALOX15B, ATP6V1D, CACNA1E, CCL3, CCL7, CCR8, CDC20, CDC42, CDH11, CDK6, CDK7, CENPM, CHEK1, CHRM2, CLCN5, CLDN16, CLDN9, CNTN6, COL1A2, COL2A1, COX6C, COX7A2, CPB2, CRADD, CTF1, CXCL1, CXCL9, CXCR3, CXXC4, CYC1, CYP3A43, DAXX, DDAH2, DGCR6, DHH, DNAJB1, DOK4, DRD5, DYNLL1, E2F3, EGLN2, ELK4, EP300, F12, F2R, FABP3, FGF1, FGF7, FGR, FLNA, FOS, FOXO1, GABRA3, GADD45A, GAPDH, GLA, GNG10, GRB2, GSK3A, GTF2I, GTSE1, HEPH, HIF1A, HPSE, HSP90AA1, HSPG2, ICOS, IFNA5, IFNAR2, IFNB1, IGF1R, IL10, IL1RAP, IL2RA, INPP4B, ITGA5, JUNB, KRAS, LCMT2, LCOR, LCP2, LIG1, MADCAM1, MAP3K9, MMP25, MSN, NCAM1, NEDD4, NFKB1, NFKBIA, NR3C1, NRIP1, PAFAH2, PFKL, PIK3R1, PIK3R5, PIP4K2A, PSEN2, PYGL, RAD51B, RPL26, RPL3, RPP14, RUVBL2, RXRA, SEMA5A, SPRY2, SPTLC1, SRC, STAT1, STK36, UGT2B4

Column: pone.0056761.s009.xls-genesets-Unnamed_35
Genes (115): ADAP1, APH1B, ASAH1, ATP6V1E1, CACNA1F, CCHCR1, CCL20, CCL4, CCL8, CCN1, CCR9, CDH1, CDH13, CDK7, CDK8, CHEK2, CHRM3, CLCN6, CLDN17, COL3A1, COX7A1, COX7A2L, CPNE6, CRADD, CRB3, CXCL1, CXCR3, CXCR4, CYCS, CYP3A5, DAAM1, DDX10, DDX11, DLL1, DNAJB11, DNAJC14, DOK5, DPF2, DPT, DUOX1, E2F4, ENO1, ENPP2, EPO, F13A1, F2RL1, F3, FABP4, FGF9, FHL5, FN1, FOSL1, FOXO3, FURIN, GABRB1, GADD45B, GCK, GDNF, GLB1, GNG11, GRM1, GRN, GSK3B, HFE, HK1, HMOX1, HRAS, HSP90AB1, HUS1, IFNA6, IFNB1, IFNG, IKBKB, IL1RAPL1, IL2, INPP5A, INSR, ITGA6, ITGB5, JUND, KRT1, LIG3, LILRA2, MAOA, MAP4K1, MMP25, MST1R, MTA1, NFKBIA, NGF, NR3C2, PCYT1A, PDGFA, PFKM, PIK3R1, PIP4K2B, PRKAA1, PYGM, RAD52, RPL26L1, RPL6, RXRB, SESN1, SETX, SHC3, SHC4, SHMT1, SIGMAR1, SPTLC2, ST8SIA4, SUFU, TBX21, TGFB1, TLN1, UXS1

Column: pone.0056761.s009.xls-genesets-Unnamed_36
Genes (117): ATP6V1E2, CA12, CACNA1G, CAPN1, CCNC, CCR1, CD36, CDH10, CDH15, CDK9, CDKN1A, CEBPB, CHRM4, CHST15, CLCN7, CLDN18, COL4A1, COMP, COX7A2, COX7B, CRP, CXCL1, CYP11A1, CYP3A7, DAAM2, DAPK1, DCC, DDX18, DLL3, DNAH5, DNAJB2, DOK6, DSC1, DTX4, DUOX2, E2F3, E2F5, EBF1, EMP1, EP300, EPOR, ETS1, F13B, F2RL2, FABP5, FGF2, FLRT1, FOXA2, FZD1, GABRB2, GDF15, GJA4, GNAO1, GNG12, GPI, GRM5, HCK, HIF1A, HK2, HRAS, HSP90AB1, HTATIP2, IFNA7, IFNE, IFNG, IFNK, IGHMBP2, IGSF6, IKBKE, IL17A, IL1RAPL2, IL4, INPPL1, IQGAP1, ITGA7, ITGBL1, KAT6B, LCT, LIG4, LITAF, LPO, LST1, MAOB, MAP4K2, MMP26, MTOR, MYC, NGFR, NODAL, NR4A2, NSD1, PCYT1B, PDK1, PFKP, PIK3CA, PIK3R2, PIP4K2C, PRKAA2, PTCRA, RAD54L, RPL27, RPS15A, RXRG, S100B, SELP, SGMS1, SHH, SHMT2, SMARCA2, TAF5, TGFB2, TMED4, TNS1, UGP2, VEGFD, WNT1, YBX3

Column: pone.0056761.s009.xls-genesets-Unnamed_37
Genes (115): ATP6V1F, CACNA1H, CANX, CAPNS1, CCL21, CCND1, CCR2, CDH11, CDH16, CDKN1B, CHRM1, CHRM5, CLC, CLDN19, CLIC1, COL4A2, COX7B, COX7C, CREBBP, CRP, CSF2, CSNK2A1, CYP19A1, CYP46A1, DAXX, DBN1, DGKA, DIXDC1, DNAH8, DNAJB4, DSC2, DTX1, DUSP1, DUSP14, E2F1, E2F6, EDIL3, EGF, EPAS1, ETS2, F2, F2RL3, FABP6, FOSL1, FZD1, FZD10, GABRD, GABRR2, GADD45A, GDF10, GJB2, GLMN, GNG2, GPI, GPX1, GUCY1A2, HDAC4, HK1, HMOX1, HSP90AB1, HSPA5, HTR2B, IFNA8, IFNG, IFNGR1, IFNW1, IGF1, IKBKG, IL10, IL33R, IL5, IP6K3, ITGA8, ITPKA, LAMA2, LEF1, LIPC, LMO1, MAP2K1, MAP4K3, MBD4, MBL2, MECOM, METTL2B, MKI67, MMP27, NCK1, NCOA1, NOTCH1, NR3C1, PAK1, PDPK1, PEMT, PGAM1, PIK3R1, PIK3R3, PIKFYVE, RAD9A, RARG, RBPJ, RHEB, RORC, RPL27, SHOX2, SMARCA5, SRM, TARDBP, TARS1, TGFB3, THRA, TNC, TUBB3, UGCG, VCL, WNT10A

Column: pone.0056761.s009.xls-genesets-Unnamed_38
Genes (114): ATP6V1G1, CACNA1I, CAPG, CBFA2T3, CCNE1, CCR3, CDH12, CDH17, CDKN1C, CHRM4, CLDN2, CLEC1A, CLIC2, COL4A4, COX7C, COX8A, CPT1A, CRK, CSF3, CSNK2A1, CST3, CX3CL1, CYP1A2, CYP4A11, DHODH, DKK1, DLG4, DNAH9, DNAJB5, DSC3, DTX2, E2F1, E2F2, EDN1, EFNA1, EIF2B1, EP300, EPO, ESPL1, F2R, FABP7, FLT3, FOS, FPR1, FZD2, GABRE, GABRP, GDF11, GHR, GNG3, GPA33, GRIN1, GSR, GUCY1A1, HDAC4, HDAC5, HHIP, HK2, HMOX2, HSP90AA1, HSPA1A, ICAM1, IFNAR1, IFNGR1, IGF2, IL10, IL12A, IL12B, IL18, IL1A, IL36R, INPPL1, ISG20, ITGA9, ITK, ITPKB, LAMA4, LIPF, LMO7, MAP4K4, MAPK1, MCHR2, METTL6, MGMT, MGST3, MMP28, NCOA2, NOTCH1, NR2F6, NRAS, NTRK1, PAK2, PGAM2, PGR, PIK3R5, PISD, PKMYT1, PLCB1, PLPP1, PPARA, RBPJL, RHEB, RPL27A, SIM1, SMAD3, SPR, TERT, TFPI2, TGFBR1, TNFAIP6, UGCG, WNT10B, XPA, ZYX

Column: pone.0056761.s009.xls-genesets-Unnamed_39
Genes (113): ATP23, ATP6V1G2, CACNA1S, CAV1, CCL22, CCL23, CCNG1, CCR4, CCRL2, CDH13, CDH2, CDKN2A, CHRM5, CLDN20, CLEC1B, COL4A6, COX8A, CPT2, CRKL, CSNK2A2, CUL1, CX3CL1, CX3CR1, CYCS, CYP1B1, CYP4B1, DHRS1, DKK2, DLL1, DNAJB6, DNALI1, DSCAM, DVL1, E2F3, EDNRB, EFNA2, EIF4E, ERBB2, F3, FADD, FADS2, FCER1A, FPR2, FZD3, GABRG1, GADD45A, GAPDH, GJA1, GNAQ, GNG4, GPR31, GRB2, GSTM3, HDAC4, HDAC5, HDAC6, HIF1A, HK3, HMMR, HP, HSP90AB1, HSPA1A, IFNA1, IFNAR2, IFNGR2, IGFBP1, IL11, IL12B, IL12RB1, IL12RB2, IL1B, IL1RN, ITGAD, JUN, KCNA1, KIT, LAMB1, LIPG, MAF, MAP3K1, MAP3K7, MAP4K5, MED1, MIF, MLH1, MMP28, MPO, MSTN, NCAM1, NCOA3, NR1H3, NUDT13, PAK1, PARP1, PGK1, PHLPP1, PLA2G10, PLA2G1B, PLCB2, PLK1, PRPF40A, PTPN13, RICTOR, RPL28, SIM2, SNW1, TFRC, THRB, TKTL1, TRADD, UGT8, WNT11, XPC

Column: pone.0056761.s009.xls-genesets-Unnamed_40
Genes (107): ADAR, ATP6V1G3, CALM1, CC2D1A, CCR5, CCR6, CCT2, CDH15, CDH3, CDKN2B, CKS1B, CLDN23, CLEC4A, COL5A1, CROT, CSK, CSNK2B, CXCL1, CXCR2, CYP24A1, CYP4F11, DCN, DKC1, DKK3, DLL3, DNAJB9, DSG1, E2F4, EFNA3, EGFR, EI24, EIF4E2, ENPP2, EP300, F5, FABP7, FCER2, FOS, FOSL2, FZD4, GABRG2, GATA3, GDNF, GK, GNAS, GNB1, GNG7, GPR132, GSK3B, GUCY1B1, HDAC7, HK1, HMOX1, HPN, HPX, HRAS, HSPA1B, ICAM1, IFNB1, IFNK, IGFBP2, IL12A, IL13, IL1B, IL2, ITGAE, KAT6A, KCNA2, KITLG, KRAS, LAMC1, LDHA, LIG1, LPL, MAFG, MAPK1, MLH3, MMP28, MOS, MPV17, NCOA4, NCR1, NDUFA1, NDUFA12, NPM1, OCLN, PAK2, PGK2, PGLYRP1, PHLPP2, PLA2G12A, PLA2G2A, PLCB3, PPARGC1A, PTGDR2, RAN, RIPK1, RPL29, RPS6, SIX3, THBS1, TIMP1, TNF, TRAF2, VDR, WNT16, XRCC3

Column: pone.0056761.s009.xls-genesets-Unnamed_41
Genes (108): APC, ATP6V1H, CALM1, CCL20, CCL23, CCNJL, CCR6, CCT3, CD164, CDC25C, CDH2, CDH4, CENPA, CKS2, CLDN5, COL5A2, CSF2, CTNNA1, CXCL10, CYFIP1, CYP19A1, CYP26A1, CYP4F12, DKK4, DLX2, DNAJC4, DSG3, E2F5, EFNA5, EGR1, EIF4EBP1, ESR1, F11R, F7, FCGR1A, FGF1, FGF11, FOXO4, FZD6, GABRP, GAP43, GCGR, GK, GML, GNAS, GNGT1, GNRH1, GPI, GRB10, GUCY2C, HDAC1, HDAC9, HES1, HMOX1, HMOX2, HSPA1A, HSPA1L, HSPA5, ICAM2, IFNG, IFNW1, IGFBP1, IGFBP3, IL12B, IL13RA1, IL15, IL20, IL3RA, IL6, ITGA7, ITGAL, KAT6B, KCNA3, LAT, LDHB, LIG3, MAPK1, MAPK3, MEF2A, MMP28, MMS19, MSRA, NCOA6, NCR2, NDUFA1, NEK1, NPFFR2, P3H1, PAK3, PDGFRB, PIK3CA, PKLR, PLA2G12B, PLA2G2E, PLCB4, PNLIP, PRKACB, PRKDC, RDH11, RPL29, RPS6KA1, S1PR3, SCAF11, SLIT1, TP53, VCX, WNT2, XRCC5

Column: pone.0056761.s009.xls-genesets-Unnamed_42
Genes (108): AXIN1, CALM2, CCR7, CCT4, CD28, CD9, CDH3, CDH6, CENPC, CENPF, CLDN6, CLK1, COL5A3, COX10, CSF3, CTNNA2, CXCL11, CXCL8, CYFIP2, CYP1A1, CYP39A1, CYP4F2, DLX5, DNAJC5, DPH1, DVL1, E2F4, E2F6, EDN1, EFNB2, ELK1, EPO, F2R, F8, FADD, FGF13, FGF2, FZD7, GABRQ, GHSR, GK2, GNA11, GNGT2, GRB2, GRK4, GRM2, GSN, GUCY2D, HBEGF, HDAC2, HEY1, HLA-DRA, HRK, HSF1, HSPA4, HSPA5, HSPB1, ICAM3, IFNGR1, IFRD1, IKBKB, IL10, IL13, IL13RA2, IL16, IL20RA, IL6, ISG15, ITGAM, ITGB3, KAT6B, KBTBD4, KCNA4, KIT, LCK, LDHC, LIG4, LY6D, MAPK11, MCAM, MET, MMP28, MNAT1, MT3, MYB, MYF5, NCR3, NDUFA11, NEK3, PIK3CA, PKM, PLA2G1B, PLA2G3, PLCD1, PLEK2, PNLIPRP1, PPP1R1B, PRKACG, RB1, RDH5, RPL3, RPS6KA2, SLIT2, TFG, TGS1, TPM1, WNT2B, ZNF217

Column: pone.0056761.s009.xls-genesets-Unnamed_43
Genes (104): AFDN, BTRC, CALM3, CCL24, CCR8, CCT5, CD33, CD82, CDC34, CDH4, CDH8, CENPE, CLDN7, COL6A1, COX11, COXFA4, CREG1, CSNK1A1, CTNNA3, CXCL12, CXCL8, CYP1A2, CYP4F11, CYP4F3, DESI1, DIAPH1, DLX6, DNAJC6, DVL2, E2F5, EDN2, EGF, EMILIN1, ENTPD7, EPX, ERCC1, F9, FAF1, FGF14, FGF3, FZD8, GABRR2, GIPR, GPI, GRB2, GRK5, GRM4, GSK3B, GUCY2F, HDAC3, HEY2, HMGB1, HMGCS1, HSPA1A, HSPA5, HSPA8, HSPA9, ICOSLG, IFI6, IFNGR2, IFRD2, IGF1, IKBKB, IKBKG, IL15, IL17A, IL17C, IL2, IL21, ITGAV, KCNA5, LCK, LCP2, MAP2K6, MAPK12, MAPK13, MMP11, MMP3, MPG, MYBL1, MYF6, NCOR1, NFAT5, OCRL, PDHA1, PIK3CB, PLA2G2A, PLA2G4A, PLCD3, PNLIPRP2, PRKAR1A, PTEN, PTGER3, RNF14, RPL30, RPS6KA3, SLIT3, SPTAN1, TESMIN, TNF, TNFAIP1, TXLNA, UTP20, WNT3

Column: pone.0056761.s009.xls-genesets-Unnamed_44
Genes (98): AFDN, CALML3, CCND1, CCR9, CCT7, CD3E, CDC42, CDH5, CDON, CENPF, CLDN8, COL6A2, COX15, CRIP1, CTF1, CTNNB1, CXCL13, CXCL8, CYP2A6, CYP4F8, DAO, DIAPH2, DMBX1, DNAJC7, DUOX1, DVL3, EDN3, ENG, ENTPD1, ESPL1, EXOC7, EXOSC9, FGA, FGF17, FGF4, FOXO3, FZD9, GAD1, GATA3, GLP2R, GPX1, GRK6, GRM7, HDAC4, HEYL, HRAS, HSD17B4, HSD17B6, HSPA1L, HSPA9, HSPB1, IFNA2, IGF2, IKBKE, IL10RA, IL15, IL17A, IL17F, IL18R1, IL21R, IL22, INPP5D, ITGA1, ITGAL, ITGAX, JUN, KCNB1, KISS1, KLRC1, LIMK1, MALT1, MAPK12, MAPK13, MMP14, MMP7, MRE11, MYBL2, NCF1, NCOR2, NDUFA5, PAK4, PDHA2, PIK3CD, PLA2G2D, PLA2G5, PLCD4, PLPP1, PNMT, PRKAR1B, PTK2, PXN, RPL31, RPS6KA3, SOX11, TANK, TNFRSF1A, TPI1, WNT3A

Column: pone.0056761.s009.xls-genesets-Unnamed_45
Genes (100): AFDN, CALML6, CCL25, CCT8, CD5, CDH6, CDK16, CDSN, CFD, CHEK1, CLDN9, COL6A3, COX17, CSE1L, CTTN, CXCL1, CXCL14, CXCL8, CYP51A1, DDO, DIAPH3, DNAJC8, DNER, DUSP2, EDNRA, EP300, EPAS1, FASN, FGB, FGF19, FGFR1, FLNA, FLT1, GAD2, GBP1, GBP2, GRM8, GSTO1, HCAR3, HDAC5, HSPA2, HSPB1, HSPB2, HSPD1, HTR2A, ID2, IFI30, IFNB1, IKBKG, IL10, IL10RB, IL16, IL18, IL1B, IL21, IL22, IL3, ILK, ITGA2, ITGB1, ITGB2, JAK1, JUN, KCNB2, KRAS, L1CAM, LIMK2, LPAR4, LTA, MAP3K14, MAPK14, MBD4, MMP2, MMP8, MPZL2, MSH2, MTOR, MYB, MYC, NAA15, NCF2, NDUFA8, NFKB2, PDHB, PIK3CG, PLA2G2E, PLA2G6, PLCD4, PLPP3, PNPLA3, PRKAR2A, PTK2, RDH16, RPL32, RPS6KA1, RPS6KA6, SOX14, TNF, TNFRSF1B, WNT4

Column: pone.0056761.s009.xls-genesets-Unnamed_46
Genes (103): CAMK2A, CCRL2, CD81, CDH7, CDK17, CDK2, CELSR1, CHPT1, CNTN1, COMP, COX4I1, CSF1, CSNK2A1, CXCL2, CYP2B6, CYP7A1, DEGS1, DNAJC9, DOC2A, DOCK1, DOK1, DUSP22, EDNRB, EPB41, EPHB4, F11R, FBP1, FBXW11, FGF2, FGG, FMR1, FN1, FOXA2, FOXN3, GADD45A, GALR1, GHR, GPR68, HBB, HCAR3, HDAC6, HSP90AA1, HSPA4, HSPH1, HTR1A, HTR2B, IFNA1, IFNG, IGFBP2, IKBKG, IL11, IL11RA, IL17A, IL18BP, IL22RA1, IL2RB, ILK, INHBA, IRAK1, ITGA3, ITGB2, JUN, KAT2A, KCNC1, KIR2DL1, KLRK1, KRAS, KSR1, LDHA, LTB, LTK, MAP3K8, MAPK3, MECOM, MLH1, MMP9, MSH3, MYCN, NDUFA1, NDUFB2, NID2, NLK, NME5, NONO, PFKM, PIK3R1, PLA2G2F, PLCB2, PLCE1, PLPP2, PRKAR2B, PRMT1, PTP4A1, RPL34, RPS6KA2, RPS6KB1, RPSA, RWDD1, SOX3, TNFAIP3, TP53, TRADD, WNT5A

Column: pone.0056761.s009.xls-genesets-Unnamed_47
Genes (101): CAMK2B, CCL26, CD14, CD86, CDH3, CDH8, CDK4, CHL1, CITED2, CKS1B, CNTN2, COX4I2, CRK, CSF1R, CTBP1, CXCL3, CYP2C18, CYP7B1, DHCR7, DNAJC15, DOCK1, DOK2, DRD1, EMP1, ENPEP, EPB41, EREG, FBP2, FBXW2, FGF5, FKBP1B, FN1, FPR1, FRAT1, GAK, GALR2, GLI1, GRB2, GSK3B, HDAC7, HIF1A, HSD3B1, HSP90AB1, HSPA5, HTR1B, HTR2C, ID2, IFNA10, IFNGR1, IL10, IL12B, IL13, IL17B, IL18R1, IL22RA2, IL2RA, IL4, IRAK4, IREB2, ITGA4, ITGB3, KCNC4, KIR3DL1, KLKB1, KLRK1, KRAS, LPL, LRP8, LYN, MAP2K1, MAPK4, MCAM, MDK, MLH3, MPP1, MSH4, MYOD1, NCK1, NDUFA1, NDUFB4, NOS2, NOTCH2, PARD3, PCOLCE, PFKP, PIK3C2A, PIK3R2, PLA2G3, PLCG1, PRKCA, PRMT2, RAC1, RPL35, RPS6KA3, RPS6KB2, SCGB2A1, SMAD4, SOX8, TNFRSF10A, TRAF1, WNT5B

Column: pone.0056761.s009.xls-genesets-Unnamed_48
Genes (102): CAMK2D, CDC14A, CDH9, CDKN1A, CHST1, CKB, CKS2, CNTNAP1, COX5A, CRKL, CTF1, CTNNB1, CXCL5, CYP2C19, CYP8B1, DHDH, DRD2, DRD4, EGF, EGFR, ENO1, EPB41L1, EPHX2, F2, F3, FEZ2, FGF4, FLOT1, FOS, FOXM1, FPR2, FZD1, GALR3, GAS1, GAS7, GLI2, GRM1, HDAC1, HDAC8, HIF1AN, HMGA1, HSPA4, HSPA6, HTR1D, IFNA13, IFNGR2, IGF1, IGFBP3, IL13RA1, IL15, IL17C, IL18, IL1A, IL1R1, IL23A, IL6, IL6ST, IRF3, ITGA5, ITGB4, ITPR1, JUN, KCND1, KIR3DL1, KNG1, LTA, MAP2K1, MAP2K2, MAPK6, MATK, MAX, ME1, MEF2C, MIF, MNAT1, MPP2, MSH5, NCK2, NDUFA12, NDUFB5, NFKB2, NKG7, NOX5, NPM1, PGAM1, PIK3C2B, PLA2G4A, PLCG1, PLCG2, PRKCB, PRMT3, PTPN1, RGS2, RPL35A, RPS6KB1, SERPINF1, SHBG, SPG7, STK11, TNFRSF10B, TRAF2, WNT6

Column: pone.0056761.s009.xls-genesets-Unnamed_49
Genes (100): CAMK2G, CCL27, CDC16, CDK2, CDKN1B, CHST4, CLDN3, CNTNAP2, COX5B, CTNNB1, CTNNBIP1, CXCL6, DHODH, DHRS2, DSCAM, EGFR, EIF4E, EPB41L2, EPS8L1, ERBB2, FCGR3B, FGA, FGF1, FLOT2, FMO1, FOSL1, FPR3, FST, FTL, GCH1, GDF11, GLI3, GML, GRM2, HDAC2, HIF3A, HSPA4, HSPA8, HTR1E, IFNA1, IFNA14, IFNK, IGF1R, IL15, IL17D, IL1A, IL1B, IL1R2, IL2, IL24, IL25, IL6R, ITGA7, ITGB5, ITPR2, JUN, KAT2A, KCND2, KLRC1, KMT2A, LAG3, LAMTOR3, LOX, MAP2K1, MAP2K4, MAPK7, MASP1, MDM2, MME, MMP1, MMP13, MPG, MPP2, MSH6, NDUFA2, NDUFB6, NFAT5, NKTR, NME1, NR0B1, NUDT1, PGK1, PIK3C2G, PLA2G5, PLCZ1, PLPP1, PRMT5, PTGS2, PTPN6, RPL36, RPS6KB2, SERPINH1, SHC3, SPOCK1, SRD5A1, STT3A, TNFRSF10C, TRAF3, TSC1, WNT7A

Column: pone.0056761.s009.xls-genesets-Unnamed_50
Genes (102): CAMK4, CD27, CDC25B, CDK4, CDKN2A, CIB1, CNNM4, COX6A1, CUL5, CXCL9, CYP2C8, DHRS3, DIAPH1, DVL3, EDNRB, EIF2AK3, EPB41L3, ERBB3, F2, FASTKD4, FGB, FGF13, FGF2, FMO4, FOS, FOXN1, FRAT1, GADD45A, GCHFR, GDF1, GDF2, GDNF, GNA13, GRM3, GSK3B, GTSE1, HDAC3, HSP90AA1, HSPA9, HTR1F, IFNA10, IFNA16, IGBP1, IL17F, IL1B, IL1R1, IL2, IL20RA, IL26, IL4, IL6ST, ILK, INPP5D, ITGA9, ITGB6, ITPR3, KCNE1, KLRC2, LBP, LTF, MAGED2, MAP2K2, MAP2K4, MAP2K5, MAPK8, MASP2, MET, MKI67, MPP3, MRE11, MUTYH, MXI1, NAT2, NCOA6, NDUFA3, NDUFB7, NFATC1, NFKB1, NR0B2, NR1H3, OXR1, PAX7, PGM1, PIK3CA, PLA2G5, PLCG2, PLPP3, PRMT6, PTEN, PTPRB, RB1, RPL36A, SERPINE1, SGCD, SLAMF6, SPOCK2, SRD5A2, TNFRSF10D, TRAF6, TSC2, VCAN, WNT7B

Column: pone.0056761.s009.xls-genesets-Unnamed_51
Genes (101): CCKAR, CCL28, CCNE1, CD40, CDC27, CDK6, CDKN2D, CLDN1, CORO1A, COX6A2, COXFA4, CTLA4, CXCL1, CXCR4, CYP2C9, DDX11, DHRS4, DOCK1, EDNRB, ERCC1, ERN1, EXOC3, F2R, FADD, FGF2, FGG, FLT1, FMO5, FOXO1, FOXP3, FRAT1, FZD1, GADD45B, GDF10, GDF3, GLRA1, GPI, GRM4, HDAC1, HDAC4, HGF, HSPB1, HTR2A, ICAM1, IFNA13, IFNA17, IL10, IL18, IL2, IL21R, IL27, IL2RA, IL4R, IL6, INPP5D, ITGA6, ITGAE, ITGB7, KCNF1, KLRC3, LY96, MAD1L1, MAP2K3, MAP2K7, MAP3K5, MAPK9, MBL2, MELTF, METAP2, MICA, MPP4, MSH2, MYC, N4BP2, NDN, NDUFS1, NFATC2, NR1D1, OLR1, OXSR1, P4HA1, PAK2, PBX1, PGM3, PIK3CB, PLA2G6, PLPP2, PRKCA, PRMT7, PTPRF, RELA, RPL36A, SLAMF6, SLIT3, SRC, STAT3, STS, TNFRSF11A, TUBA1B, ULK1, WNT8A

Column: pone.0056761.s009.xls-genesets-Unnamed_52
Genes (101): CCKBR, CCL3, CCNE2, CD68, CDK13, CDKN1A, CES1, CLDN1, COX6B1, CPD, CXCL8, CXCR3, CYP2D6, DOCK1, E2F1, EFNB1, EPX, ESAM, EXOC4, FADS1, FARSA, FGD1, FGF6, FLOT2, FLT3, FRAT2, GCH1, GDF11, GJA1, GLRA2, GPX1, GRM5, GSK3B, HDAC2, HDAC4, HDAC5, HGFAC, HK2, HSP90AA1, HTR2B, IFNA14, IFNA2, IL11, IL19, IL1B, IL22RA2, IL2RA, IL2RB, IL3, INPPL1, IRF1, ITGAL, ITGB4, ITGB8, KCNG1, KLRD1, KRAS, MAD2L1, MAP2K3, MAP2K4, MAP3K1, MAPK1, MAPKAPK2, MGAT5, MPO, MPP4, MSH3, MTOR, MYD88, NDP, NDUFA5, NDUFS2, NFATC3, NKTR, NR1D2, PAPSS1, PBX2, PCK1, PDGFB, PDLIM1, PIK3CA, PIK3CG, PKLR, PLAT, PLCG1, PRKCB, PRMT8, PTPRJ, RPL36AL, RXRA, S1PR3, SMAD2, SPARC, SULT2A1, SYNJ1, TBR1, TNFRSF11B, TOP2A, TXLNG, ULK2, WNT8B
